Source: Rummagene, which extracts columns of genes from supplementary tables. Genes are given as human symbols even where the study used another organism, and not in the table's order.

Genes (7): TLR4, TLR6, TJP1, TLR3, NFKB1, TLR2, IL18
Column: antibiotics-09-00907.nxml--Gene
Caption: 5 s. All primers were designed on the National Center for Biotechnology Information website (**Table 2**)  Primers Used for q-PCR AnalysisGADPHTLR2TLR3TLR4TLR6IL-1βIL-18TNF-αNF-kBP65ZO-1OccludinClaudin-1-1

Paper: PMC7765009
